Source: Rummagene, which extracts columns of genes from supplementary tables. Genes are given as human symbols even where the study used another organism, and not in the table's order.

Genes (1260): A1BG AAAS AAMP ABCA1 ABCA3 ABCC3 ABCF2 ABCF3 ABCG1 ABHD2 ABL1 ACAP1 ACAP2 ACBD3 ACE ACLY ACOX3 ACSL1 ACSL3 ACSL4 ACTB ACTN1 ACTN4 ADA2 ADAM8 ADAM9 ADAR ADAT1 ADD1 ADH1B ADIPOR1 ADPGK AEBP1 AFAP1 AGRN AHCTF1 AHR AHSG AIF1 AKAP9 AKNA AKT2 AKT3 ALCAM ALDOA ALDOC ALG8 ALYREF AMD1 AMFR AMPD3 AMZ2 ANAPC5 ANK3 ANO6 ANXA1 ANXA11 ANXA2 ANXA3 ANXA5 ANXA6 ANXA7 AP1B1 AP1G2 AP2A2 AP2B1 AP2M1 AP3B1 AP3D1 AP3M1 AP5B1 AP5Z1 APEX1 API5 APLP2 APMAP APOA1 APOA2 APOA4 APOB APOBEC3H APOC1 APOC2 APOE APOH APOL1 APOL2 APOL3 APOL6 AQR ARAP1 ARCN1 AREG ARFGEF1 ARHGAP45 ARID2 ARL4C ARMC9 ARPC3 ARPC4 AS3MT ASAH1 ASAP2 ASB6 ASB8 ASCC3 ASH1L ASH2L ASNS ASPH ASXL1 ATF6B ATM ATN1 ATP6AP2 ATR ATRN ATRX ATXN10 AUP1 AXL AZIN1 BAG6 BANK1 BAP1 BAZ1A BAZ1B BAZ2A BCAM BCAR1 BCOR BICC1 BICD2 BIRC6 BOLA2 BRAT1 BRD2 BRD8 BRD9 BRK1 BST2 BTAF1 BTF3 BTK BZW1 BZW2 C1QB C1R C1S C2 CAB39 CALD1 CALM2 CALR CALU CAP1 CAPG CAPZB CARM1 CASP2 CASP4 CBL CBX6 CCAR1 CCAR2 CCDC6 CCDC88A CCDC88C CCL4 CCND1 CCND2 CCND3 CCNI CCPG1 CCT6A CCZ1 CD109 CD14 CD4 CD44 CD53 CD59 CDC23 CDC27 CDC37 CDC42BPB CDC5L CDH11 CDR2 CEBPA CEBPB CELF1 CELF2 CENPU CEPT1 CERS6 CFB CFLAR CHD2 CHD3 CHD4 CHD8 CHIT1 CHMP7 CHPF2 CIB1 CIITA CIRBP CISH CIZ1 CKAP5 CKS2 CLIC1 CLIC4 CLINT1 CLSTN1 CLSTN3 CMTR1 CNDP2 CNN3 CNOT1 CNOT2 CNOT8 COG1 COG5 COPA COPB1 COPB2 COPE COPG1 COPS6 COPS7A CORO7 CPSF1 CPSF2 CPT1A CPT1C CPVL CRKL CSDE1 CSE1L CSF1R CSN2 CSPG4 CSRP1 CSTF1 CSTF3 CTBP1 CTDP1 CTR9 CTSA CUL1 CUL3 CUL4A CUL7 CUL9 CWC22 DAB2 DAG1 DAPK1 DAPK3 DCAF7 DCD DCTN1 DCTN2 DCTN3 DCTN5 DDB1 DDIT4 DDOST DDR1 DDX1 DDX17 DDX18 DDX21 DDX24 DDX27 DDX42 DDX47 DDX5 DDX56 DDX6 DDX60 DEDD DEGS1 DEK DEPP1 DERL1 DGKZ DHX15 DHX16 DHX29 DHX35 DHX37 DHX38 DHX8 DHX9 DIS3 DKC1 DKK3 DLG1 DMXL2 DNM1L DNM2 DNMT1 DOCK1 DOCK2 DOCK4 DOCK7 DOCK8 DOCK9 DOK4 DPP8 DPYD DSG2 DTWD1 DTX3L DUS1L DYSF ECE1 ECPAS EDC4 EEA1 EEF1A1 EEF1G EEF2 EGFR EGR4 EHD1 EHD2 EHD4 EIF2A EIF3A EIF3C EIF3D EIF3E EIF3F EIF3H EIF3L ELAVL1 ELL ELMO1 ELP1 ELP2 ELP5 EMB EMC1 EMC2 ENC1 ENPP2 EPAS1 EPG5 EPPK1 EPS8 ERAP1 ERBIN ERCC2 ERCC3 ERCC5 ERN1 ERP44 ERVMER34-1 ESYT1 ESYT2 ETNK1 ETS1 ETS2 EVL EXOC1 EXOC3 EXOC4 EXOC5 EXOC6 EXT2 F13A1 FANCI FAS FAT1 FBXL3 FBXL5 FBXO11 FBXO21 FBXW11 FCHO2 FERMT3 FETUB FEZ2 FGD3 FGD5 FGD6 FHOD1 FKBP3 FKBP8 FKBP9 FLI1 FLII FLNA FLNB FLOT2 FMNL2 FMNL3 FMOD FN1 FNBP1 FOXK1 FOXM1 FOXP1 FRMD6 FRY FRYL FSCN1 FTO FUBP3 FUS FYB1 FYTTD1 G3BP1 G3BP2 GAA GABPA GAK GALNS GANAB GBP2 GBP4 GBP5 GCC1 GCC2 GCN1 GFPT1 GFPT2 GGT5 GHITM GINM1 GIPC1 GIT2 GLYR1 GMDS GMFG GMPPA GMPR2 GNAS GNB1 GNB5 GNL3L GOLM1 GOPC GPAA1 GPNMB GPX1 GPX3 GPX4 GRB2 GRHPR GSDMD GSTK1 GSTP1 GTF2I H1-10 H2AZ1 HBP1 HCFC1 HCK HCLS1 HDAC1 HDAC4 HDAC5 HDAC7 HEG1 HELZ HELZ2 HERC1 HERC2 HERC3 HES1 HEXA HEXB HEY2 HGS HIF1A HIPK1 HK1 HK2 HLA-A HLA-B HLA-C HLA-DPA1 HLA-DPB1 HLA-DQB2 HLA-DRB3 HLA-DRB5 HLTF HM13 HMCN1 HMMR HMOX1 HNRNPC HNRNPF HNRNPK HNRNPL HNRNPM HNRNPR HNRNPU HOOK3 HPS1 HPS3 HSPB1 HTT HUWE1 HYOU1 ICAM1 ICE1 ID2 IER2 IER5L IFI27 IFI30 IFI44 IFI6 IFIH1 IFIT1 IFIT3 IFIT5 IFT57 IGF2R IGLL5 IGSF6 IKBIP IKBKB IKBKG IL2RG IL32 ILF2 ILF3 ILK IMP3 INF2 INPP5D INTS10 INTS11 IPO5 IPO7 IPO8 IPO9 IRF3 IST1 ITGAL ITIH1 ITIH2 ITIH4 ITM2B ITPR1 ITPR2 IVNS1ABP IWS1 JADE2 JAK1 JAK2 JAK3 JCHAIN JKAMP JMJD8 JUN JUND KANK2 KAT6B KAT8 KDM1A KDM2A KDM3A KDM3B KDM5A KDM5B KDM5C KEAP1 KIAA1217 KIF1B KIF3C KIF5B KIFBP KIT KLF10 KLF3 KLF6 KLHL5 KLHL7 KLHL8 KMT2A KMT2C KNG1 KPNB1 KRT7 KRT8 LAMA2 LAMA3 LAMA4 LAMB1 LAMB2 LAMB3 LAMC1 LAMC2 LAMP1 LAMP3 LARP1 LARP4 LAS1L LASP1 LBP LBR LDHB LEMD2 LGMN LIMA1 LIME1 LITAF LMNA LMNB1 LONP2 LPIN2 LRBA LRP1 LRP2 LRRK2 LSP1 LTBP2 LUM LY75 LYN MACF1 MADD MAF MAGT1 MALT1 MANBA MAP1B MAP2 MAP4 MAPKAP1 MAT2B MATR3 MAU2 MCL1 MCM3 MCM3AP MCM4 MCM5 MCM6 MCM7 MDN1 MED12 MED16 MED23 MED24 MED25 MED27 MED31 MEF2D MGAT1 MGRN1 MIA2 MKLN1 MMP11 MMP12 MMP14 MMP2 MMRN2 MMS19 MOB1A MOGS MON2 MOV10 MPEG1 MRC1 MRC2 MRS2 MSH2 MSH6 MT-CO2 MTA2 MTMR6 MTOR MTPN MTREX MVP MX1 MX2 MXRA5 MYD88 MYDGF MYH10 MYH11 MYH14 MYH9 MYL6 MYL9 MYLIP MYLK MYO10 MYO1B MYO1C MYO1D MYO1E MYO1F MYO1G MYO9B MYOF MZT2B NAA20 NADK NAMPT NAPSA NASP NAT10 NAV1 NBAS NCDN NCF4 NCLN NCOA3 NCOA7 NCOR1 NCOR2 NDC80 NDRG1 NEDD9 NEMF NENF NFIL3 NFKB1 NFKB2 NFKBIA NFKBIE NID1 NIP7 NIPBL NISCH NLRP1 NNMT NOL11 NOMO3 NONO NOP56 NPC1 NPC2 NPL NPM1 NR1D2 NR3C1 NRBP1 NRDC NRIP1 NRP2 NSD1 NSUN2 NUB1 NUMA1 NUMBL NUP93 NUP98 OARD1 OAS1 OAS3 OGA OGT OLFM2 ORC3 ORM1 OS9 OSGEP OTUD1 P4HA1 P4HB PABPC4 PACS1 PADI4 PAK2 PALLD PALM2AKAP2 PARN PARP1 PARP4 PARP9 PAWR PBRM1 PCBP1 PCBP2 PCDH1 PCID2 PCIF1 PCM1 PCNA PDCD11 PDCD4 PDIA3 PDIA4 PDPK1 PDS5A PEA15 PEBP1 PECAM1 PELP1 PEPD PEX5 PEX6 PFDN1 PFDN5 PGAM1 PGK1 PGS1 PHB1 PHF3 PI4KA PIAS3 PIGR PIGS PIGT PIM1 PIMREG PIN4 PJA2 PKN1 PKP3 PLBD2 PLCG2 PLD2 PLD3 PLEC PLEK PLIN2 PLIN3 PLK1 PLK2 PLOD1 PLOD2 PLRG1 PLTP PML PNRC1 POGK POLDIP3 POLR1C POLR2A POLR2B POLR2C POLR2G POLR3C POMP POSTN POU2AF1 PPAN PPIA PPIL2 PPP1CA PPP1CB PPP1R3A PPP4C PPP4R1 PPP6R1 PPP6R3 PRDM1 PRDX1 PRDX2 PREX1 PREX2 PRKDC PRMT1 PRPF18 PRPF19 PRR12 PSIP1 PSMD1 PSMD2 PSMD3 PSMD4 PSMD7 PSMD8 PSME1 PSME3 PSMG2 PSMG4 PTBP1 PTBP3 PTGIS PTK2B PTK7 PTOV1 PTPRC PTPRF PTPRJ PTPRS PUF60 PUM1 PUS7L PXK PXMP2 PYGB PYGL QKI QSOX1 RAB14 RAB25 RAB35 RAB7A RAD21 RAD50 RALY RAN RASA3 RASAL2 RB1 RBBP4 RBBP6 RBBP7 RBM14 RBM22 RBM25 RBM26 RBM34 RBM4 RBM47 RBM4B RBM5 RBM8A RBMX RBP2 RBPJ RBPMS RCC2 REEP4 RERE RESF1 RFC1 RGCC RGS10 RGS11 RGS5 RHOA RHOT2 RIDA RIF1 RIGI RIN2 RLF RNF13 RNF20 RNF40 ROCK1 ROCK2 RPA1 RPAP3 RPN1 RPN2 RRAGC RRBP1 RREB1 RRM1 RRN3 RRP1B RTCB RTN4 S100A6 SACM1L SAMD3 SARAF SARNP SASH1 SBF1 SBNO1 SBNO2 SCAF8 SCLT1 SCN2A SCP2 SCPEP1 SCRIB SCYL2 SDC3 SDC4 SDSL SEC13 SECISBP2L SELENOF SENP7 SEPTIN6 SEPTIN7 SEPTIN8 SEPTIN9 SERPINA1 SERPINF1 SERPINF2 SESN1 SET SETD3 SETD4 SETX SF3A1 SF3A3 SF3B1 SF3B2 SF3B3 SF3B4 SFPQ SFRP2 SGK1 SGPP1 SHC1 SHOC2 SHQ1 SIK2 SIL1 SIN3A SIN3B SIRPA SKAP2 SKIC2 SKIC8 SKP1 SLC25A6 SLC26A3 SLC30A5 SLFN5 SLIT3 SLMAP SMAD2 SMC3 SMC4 SMC6 SMG1 SMTN SMU1 SND1 SNTB1 SNTB2 SNX1 SNX18 SNX2 SNX5 SNX9 SOAT1 SON SOS1 SOS2 SP100 SPAG7 SPAG9 SPART SPCS2 SPECC1L SPEN SPG21 SPON1 SPRY3 SPSB3 SPTBN1 SPTLC2 SRA1 SRP14 SRP54 SRP68 SRP72 SRPRA SRRM2 SRXN1 SS18 SSRP1 SSU72 STAB1 STAG2 STAT1 STAT2 STAT3 STAT6 STAU1 STIM2 STK4 STMN1 STOM STON1 STT3A STT3B STX18 SUCO SUN2 SUPT5H SUPT6H SVIL SYK SYMPK SYNC SYNE1 SYNE2 SYNE3 SYNRG SYTL2 TAB1 TACC1 TAF15 TAF2 TANC2 TAOK1 TAP1 TAPBP TASOR TBL3 TBX2 TCAF1 TCEA1 TCF12 TCF25 TELO2 TEP1 TES TEX10 TFRC TGFB1 TGIF1 TGM2 THADA THBS2 THOC5 THOP1 THRB TIMM50 TKT TLE3 TLN1 TMED3 TMED7 TMED9 TMOD3 TMTC3 TNIP2 TNKS TNPO1 TNPO2 TNS3 TOMM20 TOP1 TOP2A TOP2B TOX4 TP53 TPM4 TPP1 TPR TPX2 TRABD TRAF1 TRAM1 TRAPPC14 TRIM28 TRIO TRIOBP TRIP12 TRMT6 TRPV2 TRRAP TSC2 TSN TTC14 TTC28 TTF2 TTYH3 TWF2 TXLNA TXNIP TXNL1 TYRP1 U2SURP UACA UBA1 UBA6 UBA7 UBE2B UBE2Z UBE4A UBL5 UBR2 UBR4 UBR5 UBTF UBXN4 UBXN6 UCHL5 UEVLD UFL1 UPF1 UQCR10 UQCRC2 USF1 USO1 USP9X UTP11 UTP20 UTP4 UTP6 VAT1 VAV1 VCAM1 VCAN VCL VDAC1 VDAC2 VMP1 VPS16 VPS18 VPS35 VPS39 VPS41 VPS45 VPS50 VPS51 VPS52 VPS8 VRK3 VSIG4 VWF WAPL WAS WDFY4 WDR1 WDR11 WDR19 WDR26 WDR27 WDR3 WDR36 WDR43 WDR46 WDR47 WDR6 WDR81 WDR82 WIPF2 WLS WNK1 WWP2 XPO1 XPO6 XRCC1 XRCC5 XRN1 YIPF3 YIPF5 YPEL5 ZBED1 ZBED5 ZEB2 ZER1 ZFR ZGPAT ZMIZ1 ZMIZ2 ZMPSTE24 ZMYM2 ZMYM4 ZNFX1 ZPR1 ZYX ZZEF1
Column: 41698_2026_1539_MOESM6_ESM.csv--gene_name

Genes (502): A1BG AAAS ABCA1 ABCA13 ABTB3 ACE ACLY ACTB ACTN1 ACTN4 ADA2 ADAM15 ADAM17 ADAMTS7 ADAMTSL1 ADGRG1 AFDN AGL AHCTF1 AHNAK AKAP11 AKR1A1 ALG10 ALG8 ALKBH7 ALYREF AMOT ANXA3 ANXA6 AP1B1 AP5Z1 APC APOA2 APOBEC3G AQR ARFGEF1 ARHGAP24 ARHGAP9 ARL6IP5 ASPH ASPM ATM ATP1A1 ATRX BAHD1 BAZ2A BIRC6 BLVRA BMS1 BOD1L1 BRCA2 C1R CADPS2 CANT1 CAPN1 CASP1 CBLB CC2D2A CCDC80 CCT5 CD101 CDC42BPB CDC73 CDH1 CDH23 CDYL2 CEP104 CEP295 CEP350 CHD1L CHD8 CHM CIT CKAP5 CLPB CLTA CLTCL1 CMIP CNTNAP1 COG7 COL14A1 COL18A1 COL5A2 COL6A2 COL6A3 COL7A1 COLEC12 COPG1 CPEB4 CRTAC1 CSMD3 CTBP1 CTTN CUL1 CUL9 CYP4V2 CYTH4 DCAF13 DCTN1 DDOST DENND4C DEPDC1B DGKD DHPS DHRS9 DHTKD1 DHX32 DIAPH1 DICER1 DIP2C DKC1 DLGAP3 DMD DMXL2 DNAJC11 DNAJC7 DNMT1 DOCK2 DOCK4 DPY19L4 DPYD DROSHA DST DUSP16 DYNC1H1 DYSF EHD3 EIF2S1 EIF3E ELF3 ELL EMC2 EMILIN1 EPAS1 EPHB3 EPPK1 EPSTI1 ERC1 ERI3 ERLIN1 EVPL EYA3 EZR F13A1 FASN FAT1 FAT4 FBXO33 FCGRT FCHSD2 FGFR2 FGG FKBP8 FLAD1 FLNB FNDC1 FOXRED2 FRK FRY FRYL FTH1 GAPDH GFPT2 GIGYF2 GIP GIT2 GLRX GOLGA3 GOLGB1 GPATCH3 GPATCH4 GRB10 GSS GSTP1 HACL2 HAGHL HCLS1 HECW2 HEPH HERC1 HERC2 HHEX HIPK3 HIRA HMCES HNRNPLL HNRNPU HOOK3 HPR HSD17B10 IFI44 IFIH1 IGF2BP2 IL2RG INTS4 INTS6 INTS8 IPO4 IQGAP1 IRF4 IRF6 IRGQ ITGA2 ITGA4 ITGA7 ITGAM ITGB2 ITGB4 ITIH4 ITPKB ITPR1 JAK1 KANSL3 KAT8 KDM2B KDM3A KDR KIF13B KIF5B KIF7 KIRREL1 KMT2C KMT2D KPNA4 KRABD4 KRI1 KRT8 L3MBTL3 LAMA2 LAMA3 LEPR LGALS9 LIMK1 LRP1 LRP2 LRP5 LRPPRC LRRK1 LTN1 M6PR MACF1 MADD MALT1 MAP3K5 MAP4 MAST4 MAU2 MCM2 MCM5 MCM7 MCOLN2 ME3 MED12 MED23 MED25 METTL14 MFAP3 MGAT1 MIA2 MICAL3 MITD1 MKLN1 MROH1 MRPL15 MRPL55 MSH2 MSH6 MTHFD1 MTMR6 MTR MUC15 MXRA5 MXRA8 MYCBP2 MYLK MYO18B MYO1B MYO1F MYO9A MYO9B NAA25 NACA NAGLU NAV2 NBAS NBR1 NCKAP1L NCOR1 NCOR2 NDUFS2 NEDD9 NF1 NFKB2 NID1 NIPA2 NIT2 NKAP NMT1 NNT NOTCH3 NPC1 NPNT NRIP1 NRP1 NT5E NUCLEOLIN NUP107 NUP205 OFD1 OLFML2B OPA1 ORC4 OSBPL2 PABPC1 PADI2 PAF1 PARD3 PARP1 PCDH17 PCDHGC3 PCF11 PCNX1 PDCD11 PDCD6IP PDLIM2 PDLIM5 PDLIM7 PGD PHF21A PICALM PIEZO2 PKP3 PLAU PLEC PLEKHA1 PLXDC2 PLXNA4 PLXNB2 PLXNC1 PNKD PNPLA6 PODXL POLD1 POLR2A PPFIA1 PPL PPP2R1A PPP5C PRC1 PRDM10 PRELP PRICKLE2 PRKDC PROM1 PRR12 PRR14L PRX PSEN1 PSMC3 PSMD13 PTBP1 PTK2B PTK7 PTPN11 PTPN23 PTPRF PTPRT RAB5C RAG1 RANBP2 RAP1GDS1 RASA3 RASGRP2 RBMXL1 RCC1 RECQL5 RHOBTB3 RILPL1 RIN3 RMDN1 ROR1 RPS27L RPS6KA5 RRM1 RSAD2 RTKN RUNX1 RUVBL1 S100PBP SCARB1 SEC14L1 SEC63 SELENBP1 SELENON SERPINA3 SERPINC1 SERPINE1 SERPINF1 SESTD1 SETD2 SF1 SF3A2 SF3B3 SHROOM4 SIGLEC10 SIN3A SIPA1L3 SLC2A1 SLC2A13 SLC9A7 SLIT2 SLIT3 SMARCD2 SMC1A SMC4 SMOX SMPD2 SNRNP200 SNTB2 SNX27 SOS2 SPEN SPG7 SPOCK2 SPTAN1 SPTB SPTBN1 SREBF1 SRRM2 SSRP1 STAG2 STAT1 STK38L STT3A SULF1 SUPT16H SUSD1 SYNE1 SYNE2 SYTL2 TANC1 TANC2 TANGO6 TAS1R3 TBCD TBK1 TBX2 TCF25 TENM3 TENM4 TFE3 TGIF2 THOC5 TKFC TLN1 TMEM259 TNFAIP2 TNFAIP3 TP53 TPM2 TRAF7 TRAPPC10 TRAPPC3 TRIM16 TRIM2 TRIM24 TRIM4 TRIM56 TRIO TRIP12 TTC28 TTK TTN TXNRD1 TYMP UGGT1 UPF1 USP20 USP25 USP32 USPL1 UTRN VCP VCPIP1 VPS11 VPS13C VPS13D VWA5A WAC WBP2 WDR19 WLS WNT10B YAP1 ZC2HC1A ZNF185 ZNF217 ZNF268 ZNF277 ZNF395 ZNF532 ZNG1F
Column: 41698_2026_1539_MOESM9_ESM.csv--gene_name

Genes (42): AKAP11 ALYREF ASPM ATRX BRCA2 CANT1 CDC42BPB CMIP COL5A2 CTTN DMXL2 ERC1 FAT1 FNDC1 GFPT2 HNRNPU JAK1 KMT2C KRT8 MAP3K5 MCM5 MUC5B MYO1B NF1 NFKB2 NT5E PARP1 PARP3 PI4KA PKP3 PLEC PPP2R1A PRKDC PTPRT SERPINE1 SLC2A1 SMC4 SMOX SPTB TBK1 TP53 ZNF185
Column: 41698_2026_1539_MOESM10_ESM.csv--gene_name

Paper: PMC13601597
